Gene lists read by software from the paper's tables and supplementary files (Rummagene). Names were converted to human gene symbols, whatever the organism studied; row order is not kept.

Genes (561): SLC2A13 EPS15L1 ITGA9 RASL10A RASGRP3 DTNBP1 KCNQ3 RUNX2 TEX14 ASTN1 RILPL1 CAMSAP2 TMCC1 FOSB FAM117B DAB2 SMAP2 MS4A7 MAP3K5 MAN1A1 SDCCAG8 GALNT2 ZFP36L1 FOXN3 EPB41L3 FRMD4B BLNK SLC43A2 GAB3 FAM149A ETV5 IFNGR2 ROCK2 EFL1 ARRB1 TNS3 PLA2R1 AUTS2 ARHGAP22 NEK6 SFMBT2 PLEKHH2 SCARB1 MAP2K1 SNX7 SOCS6 LRP11 SLC49A4 NUDT3 EYA3 CDH13 MEF2A FER SPNS2 HDAC9 WDPCP HMGA2 MSR1 RASAL2 C3 SLC9A9 FRMD4A CD72 ITGAV ZMYND11 P4HA1 DIAPH2 PRTFDC1 DOP1A MAP4K3 MAP4K4 GTF2I WASF2 ARHGAP29 ELMO1 RRBP1 AP1B1 OSBPL1A KCNK13 NRP1 B3GLCT SLC15A2 TSC22D2 BIN1 CTTNBP2 ZNF532 ACER3 GNA13 CLASP2 ZFP36L2 GNG7 GABRA3 LOXHD1 MARCHF1 COBL KIF16B PELI1 FMN1 PTPN12 PLXNA2 RAB1A PITPNM2 PLXDC2 FARP2 SNTG2 PITPNA WWC2 WDFY4 IRAK3 SKI RERE KCNQ1 PRCP RTTN CTSH LPAR5 JAM3 DOCK10 LRCH1 PACSIN2 VWF KCNMB1 ZHX3 POLG2 GCNT2 CEP128 MLF1 LRP6 RTN4 SRGAP2 CASK CDC14B SPRED1 CPEB3 PEAK1 PLEKHG1 RECK DOCK8 SAMD4A IDH1 SYK KIF1B SMURF1 BRINP2 RASGEF1C TAL1 MACF1 ALOX5 TBC1D12 VPS13C KREMEN1 MNDA CHD7 ST6GALNAC3 GUCY1A1 PLCL1 CUX2 AP3B1 MERTK KBTBD12 TLN2 MTCL2 NAV2 CYSLTR1 TCF4 DENND3 LUZP1 CACNA1A SLC37A2 TMEM117 PLCG2 BMPR2 DEPTOR P2RY6 UBE2E2 RNF19B ASTN2 KCNIP1 BNC2 TRAK1 SSH2 ZNF710 ZNF804A TGFBR1 RHOB MEF2C UST SENP6 CTNND1 PPP3R1 TMCC3 MAP2 NCKAP5 MARCHF3 CRYBG3 HPS3 MTHFD1L HS3ST1 TIAM1 IRAK2 CUX1 CTNNA1 BCO2 FBXO11 UVRAG BTG2 DNM2 ABCC4 PPARD NKTR CDC42BPB MRC2 SLCO2B1 HIVEP3 TBC1D4 HSPA1A TET3 IRF8 LDLRAD4 NUMB NRIP1 PTAFR BCAR3 TLR7 CCDC88A NFATC2 PTPRM USP6NL THSD4 ATF6 NLRP1 EPN2 PCOLCE2 SPNS3 SIRPB2 GALNT10 SNX13 AFF1 PARD3 SORL1 TBC1D22A AZIN2 CRIM1 PLD5 FNBP1L FRRS1L OPHN1 ARHGAP21 PI4K2A MARCKS SH3RF3 LRP1 FGD4 STX7 JMJD1C DIP2B IL6R SPIN1 ARL15 BHLHE41 TNRC18 ZNF652 IRAG2 QKI ARHGAP31 RGS1 ERC1 RBM47 ASH1L MEMO1 SLC1A3 TRIO SSBP2 CEP170 OSBPL11 INVS PXDC1 EML1 SETBP1 RNASET2 SDK1 ZSWIM4 ABR FRMD3 KANSL1L CAMK1D FCHSD2 IL6ST MAML3 PAK1 LRRK2 SLC4A7 SLC2A5 CLCN5 HIF1A GPCPD1 PLCB2 KIF13B PHC2 GPR34 WDFY3 FGFR1 BMPR1A LTC4S SNX29 IL13RA1 SOCS5 MAGI3 CD46 SLC8A1 P2RY12 FAM13A ARHGEF40 MAN1C1 BEND5 PDE4D TPCN1 ADAP2 RNLS CAB39 SCMH1 CC2D2B SKAP2 RNF130 VAV3 AOAH CPNE5 ITPR2 TTC39C NUMA1 TBXAS1 MTSS1 FOS P2RY13 CSF1R PLCL2 SLC38A9 SLC2A11 ZNRF1 USP24 SORT1 BASP1 CASS4 GALNT7 LPCAT2 RUBCNL TBC1D14 GNB4 GAB2 NMD3 ARHGAP12 TAB2 B3GALNT2 SLC25A37 CTTNBP2NL B4GALT1 SERTAD2 RGS10 NSMCE2 CHD9 CHKA SYNDIG1 ABL1 ADARB1 OXR1 USP32 PSMA1 UBE2E1 ZSWIM6 MANBA HK2 MAML2 MAP3K20 RNF217 TTC28 INPP5D LPAR6 PRKN MTUS1 SESN3 TTC7B PHLPP1 SKIL PLA2G4A FCHO2 RGS12 SBF2 AXL MINK1 FMNL3 JDP2 SLC24A3 FEZ2 CMKLR1 RIN2 KCTD16 PIK3R1 ENPEP TSPAN14 HSPBAP1 EPB41L2 NCKAP1L PASK DNAJB1 ZMYM4 NCK2 FLI1 ARHGAP35 RAB39A PER3 ARHGAP6 ATP2C1 TEP1 DOCK4 TUT7 PDPN DENND2B YWHAH COMMD10 CX3CR1 NRP2 FKBP5 USP15 TCF12 CALCR FHOD1 ESRRG VPS54 TANC1 DST DIP2A HPGDS APPL2 EXT1 SCML4 ATP6V0A1 MKNK1 RAPGEF6 IFT54 BAZ2B KDM7A EIF4G3 RAB31 SPECC1 TLR4 ARHGEF11 EPS8 CD2AP TOP1 SSH1 OTULINL AMOTL1 ATP8B4 HAVCR2 ETV6 DUSP10 PLD1 NFIA DDX3X RGL1 GAS7 ARHGAP24 CHD1 ADAM28 MICU3 ARGLU1 IKBKB HYCC1 GATAD1 JUN ITGAM MAF HDAC8 SOBP NAV3 LRMDA STK3 NFIC ZNF236 MED13L ZFHX3 LHFPL2 TMEM144 SELPLG DSE ST6GAL1 DNM3 ANKS1A MCF2L KDM2A TMEM131 IPCEF1 SUSD6 FMNL2 CYFIP1 APLP2 LPIN2 ARHGEF12 TBC1D9 LRRK1 PREX1 PMEPA1 BMP2K HSPH1 IL18 MRC1 SEMA6A STAB1 PALD1 PDE3B KLHL5 EDA PELI2 MVB12B MED12L PICALM IFNGR1 WDFY2 SIPA1L2 PANX1 CALCRL TRIM24 ATP7A CD4 HS3ST4 PKD2 TNFRSF21 RTN1 TJP1 STRBP OLR1 H2AC6 CAPZB DISC1 WWOX CACNB4 ACAP2 STOM RANBP9 ITGB5 HTRA1 RREB1 SP110 CCR1 PGM5 GNPTAB GSAP SLC7A8 RALGPS1 PFKFB3 POU2F1 GNAQ SNX18 SFXN5 APP TGFBR2 RAPH1 EPS15 CHST11 ADK NF1
Column: ppat.1012168.s006.xlsx-Cluster_0-gene

Genes (238): ITM2B PPT1 ITGB5 CAPZB ATP6AP2 LTC4S AKR1B1 SLC16A8 PKDCC AIF1 ADORA3 ZFP36L2 RNASET2 C3AR1 IL13RA1 KRT10 TMEM231 PSAP HMGN3 NCF4 P2RY12 UNC93B1 CD53 PLD4 RARRES2 TAL1 STOM RIN2 SPP1 CNFN UBC HES6 SLCO2B1 IRF8 YWHAH TREML1 ARPC2 RHOB NME3 ATP6V0E1 NEK6 CEBPA PYCARD CCL3 SLC25A4 TMSB4X TUBA1B PMEPA1 ABI3 ADGRG1 EIF4A1 ARL6IP5 FEZ2 C1QB SLC2A5 FAM89A UQCR11 RGS19 TCIRG1 PARK7 PRCP BIN1 LRP11 NAA20 CCL4L1 RPL37 CREG1 PPIB MARCKS GPX1 LAPTM5 CFD GNG5 RNASEK FTL DPP7 CLTA CTSH OTULINL M6PR CTSS NUPR1 GPR34 APOE ITM2C PRDX1 ZFP36L1 KDELR1 GABARAPL2 FLOT1 C1QC VMO1 LY86 AKR1A1 AP1B1 GSTP1 LAMTOR4 EIF1 TEX14 HEXB RAC1 IFNGR1 SYPL1 LAT2 P2RY6 PXDC1 CD81 FCGR1A LPAR5 PCYOX1 MDH1 RNASE6 RER1 MAF HVCN1 LGMN POLD4 GAS6 GLUL SERPINF1 CCR1 SLC1A3 NINJ1 NFKBIA TMBIM4 CTSZ HHEX USF2 MYDGF APLP2 CXCL16 BRI3 C1QA BHLHE41 HSP90B1 FUCA1 LAPTM4A RGS2 KRTCAP2 IL18 APEX1 GAPDH HSPA1A RAMP1 TMEM176B IGSF6 TNF GABARAP TREM2 CD63 SLC3A2 HERPUD1 RHOG VSIG4 HMOX1 C5AR1 MGST2 TMED9 CDK2AP1 FTH1 CD37 ASAH1 ARPC3 CKB SLC39A1 CD14 TGFB1 SVBP SPNS3 RPS19BP1 GRN FPR1 BATF3 PSENEN NINJ2 TNFSF12 TYROBP CNPY3 HTRA1 SCN1B RAB3IL1 SCAMP2 CST3 TLR4 ALOX5AP IFI6 LPAR6 DDOST DRAM2 LMO2 CALR PTGDR2 ATP6V0B LYL1 SELPLG TNFSF13 VDAC1 MAN2B1 PFKFB3 CX3CR1 GATM MAG SARAF CTSB IFNGR2 FSCN1 CEBPB MS4A7 LAMP1 GNAI2 RGS10 RASL10A CD4 PTAFR GPX4 TMBIM6 SUSD3 UPK3A ADORA2B OLFML3 SAT1 FCER1G CSF1R SELENOP RGS1 CEBPD COXFA4 INKA1 MAGED2 TMEM176A P2RY13 NPC2 MBOAT7 STAB1 KCTD12 FOLR2 C3 SERPINA1
Column: ppat.1012168.s006.xlsx-Cluster_1-gene

Genes (1000): GRK5 TSPYL1 FYB1 N4BP1 GRAP2 AHI1 RNF19A PPM1B ARL5B CHD3 RPL32 TRAPPC9 ZC3H12B GZMK RPS6KA5 OST4 RPL24 NAP1L1 GPR65 FAM107B PIP4K2A AKNA RPS28 KLHL2 ZNF609 JADE1 ARIH1 TMSB4X ELOB CDK17 TC2N STAG1 GIMAP8 TLE5 MOB2 MGAT5 NLRC5 PFN1 MYL12B SPPL2A MCTP2 TPD52 ROCK1 APOBEC3C TES AHCYL2 STAG2 PPP3CC RNF149 ZHX2 TAF3 CD44 EXOC6B ADAR RPS16 ANXA2 PPP2R2B MXI1 TOMM7 IL7R GLIPR2 PRKCB PRKCH PHACTR2 ABTB3 PSIP1 SREBF2 BTN3A1 RPS23 MATR3 TAX1BP1 ITM2A EML4 ADCY9 RABGAP1L RALY BBS9 NCOA3 DLG1 CAPN2 RPL21 ETFB FAF1 STX3 RPL14 RALGAPA1 TNIK SMAP1 CRYBG1 FCMR RPS12 RPL3 MSN LPP PFKP COX10 PPP1CB RBPJ MYL12A SUCO PITPNC1 GPBP1L1 ABLIM1 TPR ANP32E PPP2R5C XRCC6 CYLD PAK2 TMTC2 ADSS2 EED JMY SLC9A7 RASSF1 CSNK1G1 UBE2H S100A4 RPL17 DMXL2 NCOR1 RNGTT TMEM164 SLC2A3 PCNX1 GOLM2 EEF1B2 ZNF407 SEPTIN11 CAMK2D NEK7 RPL11 USP25 CCDC88C KCNA3 TCF7 FBXL4 PLXNC1 ZNF292 RPL39 UBA52 MYO5A CCDC91 ANKRD28 UQCRH SYNRG RPSA ADD1 NACA ATXN10 DDX6 GPR183 LPIN1 EFR3A CEP120 LSP1 VWA8 GNG2 RPL23A EEIG1 UBASH3A SMG1 MSRA TMEM258 INPP4A RPL30 BPTF NR3C2 SYTL2 ATP2B4 PRRC2B SLC25A26 MAP2K6 RPS27 RPS5 GATAD2A APBB2 SNX14 BIRC6 SOS1 ZBTB38 KAT2B SERF2 WAC GIMAP6 SERGEF SPOCK2 HIVEP1 REV3L SLC30A9 TNFSF4 RPL36 THOC2 CYB5A ALDOA TMC8 B2M NSD3 CYTIP KCNAB2 TNKS2 SMCHD1 SMCO4 KDM4C RPS20 ZEB1 ARHGEF3 EIF3E RPL12 WWP1 SYNE1 G3BP2 RSL24D1 UBE2G1 BMAL1 RPS6KA3 SATB1 MCOLN2 TUBA1A GMCL1 TERF2IP JUND FBXL17 CDKAL1 TAF1 CD96 PSMB8 ATP11B ATP2A3 TNRC6B IFFO2 USP36 SLCO3A1 FXYD5 CAST PLP2 PABPC1 LIMS1 RPL36AL HOPX RPLP1 GALM CELF2 ARHGAP18 NT5DC1 FOXN2 OPTN TRPM7 ITSN2 DENND1B CD6 FUT8 PRKCA SLFN12L RALGDS GATA3 RPL31 TOP2B MAPK1 PRDX6 PPDPF CARMIL1 IGF2R ADD3 PTPRCAP TMEM181 RNPEPL1 S100A10 RHOH SEPTIN9 RAD21 TANGO6 CTDSPL2 NME2 SPINT2 NBEAL2 RNF38 VPS13B RPL22 CHN2 ATP10A SNRK ANXA6 CERKL HTT PCCA PFDN5 PSME1 PPP1R16B ICAM3 ARHGDIB EXOC4 TUT4 LBH LPXN MOB3A PAM RRAS2 REPS1 SETD2 NUP210 XPO1 TPT1 ARHGAP10 SLF1 DOCK5 AGPS PRMT9 RPL28 TGFBR3 PACS1 RPL35A HNRNPC MYH9 ANKRD44 TMOD3 STXBP4 SHISA5 LONP2 BRWD1 MMD PLAAT4 ANKIB1 PRKCQ DIAPH1 SERPINB9 HERC4 DAPK2 UBR1 AEBP2 GLS KIF2A FARS2 MSI2 PLEKHG1 DYNLT1 ST3GAL1 MICU2 DCAF5 TBL1XR1 CUL1 TMEM131L TRERF1 TBC1D22B ARHGAP26 SLC38A1 MBD2 USP34 RPS4X XRN1 SENP7 CDK5RAP2 RPL27 APOBEC3H ANKRD11 TNRC6C RPS9 RAB8B HIP1 ARAP2 RPS26 IKZF1 TBCK CRADD HLCS SCAF8 NLRC3 SLMAP ANK3 MIF CHIC2 PPP1R12A FOXO1 JAKMIP1 TTC39C CLEC2D KDM6A RPS15 AHR RPL34 YWHAZ GLCCI1 FUS RPS25 DOCK11 KANSL1 PSMA7 SEPTIN1 STAT5B ZC3HAV1 MINDY3 COMMD6 PCNX2 UBAC2 SEPTIN6 TANK KMT2A BICDL1 RAB11FIP1 FNBP1 PSTPIP1 ATXN1 KAT6A PRKX EZR NCOA2 BCL11B RSF1 RPL27A PARP15 TOB1 USP9Y ATP5PO NDFIP1 ADAM19 USP47 LTB NOP10 ICOS STK17B RPL8 ARFGEF1 CAMK4 ATP8A1 RPS17 ARB2A PHF21A CHSY1 TRAPPC10 SETD5 CLINT1 MLLT3 GNLY UMAD1 CHST12 IKZF2 SYNE3 ANKRD12 LCK RASSF3 DOCK2 SLC12A6 ATR ITPKB PAG1 JAK1 COG5 URI1 SLFN5 SLC71A1 PREP ITK CUTA KLRD1 CDYL2 RPS19 TRAF3IP3 RAP1GDS1 AGTPBP1 TNFAIP3 ARID5B LY9 FAM13B MNAT1 MAGED1 EIF3G PSMA5 KMT2E ARHGEF1 ST6GAL1 RPL4 HUWE1 SMAD3 STK26 ARHGAP15 PSME4 TUBA4A ARID1B RFX7 APOL2 INTS6L RAB3GAP2 CENPK EEF1G WDR70 FAM117A CNN2 FOCAD KLRK1 RIN3 BAZ1B ANO6 ITGA6 MYO1D NPM1 ATXN7 IQGAP1 DHRS3 ESYT2 RPS10 RAB27A EEF1A1 FYN ERMP1 MYO1G LMBR1 RAP1B RPTOR PTK2B RPS15A PCSK7 MYO9A CPD MBNL1 CCND2 RASA1 SNX25 COX8A ITGA1 FGFR1OP2 PPP2R5A MTMR12 LCP1 RAF1 TASOR CD2 TLK1 SCFD2 CHIC1 RPL7 VOPP1 WDR7 RPRD2 ZDHHC20 RGS9 PEX14 CCNY FAM222B DYRK1A PLAAT3 S100A6 PPP4R3A HIVEP2 COX6C RPL41 AHNAK CEP85L NUCLEOLIN SUB1 NKG7 RPL37A NOP53 STX8 NBAS IQGAP2 FBXO33 ID2 ANXA1 FLNA AMD1 ZNF827 GOLGA4 DNAI3 ATAD2B GIMAP7 CD48 PSMB9 LRRC8C PDE4B PHC3 SRPK2 PLCG1 BTG1 MZT2B CCND3 SELENOW LAX1 RBM33 MBP CD244 MFSD6 GIMAP5 PPHLN1 TBC1D10C GLUD1 ANKRD6 AHCTF1 RPL10A DOCK3 ARHGEF18 RUNX3 IRF1 SCML4 TMEM123 IFI27L2 EMB VRK1 MAPRE2 RPS29 PLEC XPO6 SLK MPZL1 STAT4 E2F3 CYTH1 SYNE2 LGALS3 EIF3H KLRB1 DTNB CLEC2B CELF1 ACAP1 MECP2 DPP4 BCL2 RPS11 GOLPH3 PATJ SEL1L3 CALM1 EEF1D CNOT6L RPS21 PGGHG TASP1 HNRNPUL1 PDE7A CCSER2 PUM2 RPL29 ATP8B2 POLE4 EIF4E3 TOX LCP2 ARPC5L ELOVL5 SH3KBP1 LRRFIP1 RUNX1 NCOA7 MRPL10 RPLP2 NUP153 ELP4 PTBP3 LAT RIPOR2 CCDC82 ZCCHC7 PDZRN3 CREBBP GABPB1 TENT5C HACE1 ZBTB1 MYL6 TIGIT DENND2D RPS27A ARHGAP25 MAN2A1 EPB41 STK4 NEDD4 SEMA4D SAMD3 IL2RB CTCF USP44 CYFIP2 SPATA13 DNAJC1 STXBP5 NEDD9 CD8B SP100 ABRACL WDR26 MAPKAP1 SLC16A7 SFMBT2 RPL13 TCF20 SLAMF1 UTY CRACR2A RBL2 SLA2 OSBPL3 JAKMIP2 INPP5A MAP2K2 CBLB RPL15 RASA2 RPL26 WNK1 RPL7A EPC1 IL12RB2 RASGRP1 FLT3LG ACTG1 CWC27 ASAP1 GNAQ TMSB10 PBXIP1 HCST HECTD4 AOPEP AKAP9 HSP90AB1 ACTN4 CCDC69 TSC22D1 SEC61B IMMP1L LRIG1 RFTN1 UBL5 OSBPL8 VPS13A RPS13 RNF213 CCDC6 STARD3NL SMARCA2 ASCC3 PPP1R13B TNFAIP8 RHOF CARD11 HPSE DOCK9 COX4I1 KAT6B RPS8 RPS24 TRIM26 CUL3 CSF1 MFHAS1 RAC2 ARID4B TASOR2 GRAMD1B MAN1A2 RBM27 GZMM SKAP1 DDX24 NUP98 RPS4Y1 ARSG RPS14 BHLHE40 CCL5 CDC42SE2 TESC CRIP1 UTRN CLOCK RCAN3 MBNL3 AUH ISG20 NABP1 ZNF618 CST7 NSF RB1CC1 DYM TMEM154 TSPAN5 HBS1L PSPC1 TBL1X PRF1 BTBD9 PYHIN1 PDS5A ATOSA EEF2 EIF3M SUPT3H NEDD4L TNKS RPL13A RSU1 SH3BGRL3 PHF12 INPP4B PPP2R5E CCM2 PDZD8 FAS KIAA1671 ROMO1 AKT3 CD247 HECA L3MBTL3 ITGA4 SIK3 UBR5 CD8A DIPK1A BLOC1S1 RBMS1 EXT1 IQSEC1 RPL23 ABCG2 TRPS1 PLEKHA5 RICTOR TXN RPS2 ATM RPL6 FBXO34 STK38 ASXL2 SERINC1 ATP5MG TXNRD1 DYNC2I1 SNTB2 RACK1 EHBP1 SNRNP200 CORO1A GLMN ADAM12 TRPV2 MTM1 CLYBL CD69 ABCC1 CD52 SPTAN1 STX17 SMARCC1 MGMT STIM2 LNPEP NHERF1 RFX3 QTMAN ATRX MDFIC FBXW7 RETREG1 ARHGAP30 ERN1 PTPRC STK10 ADGRE5 ST8SIA4 CFAP92 VIM TPST2 DIS3L2 PRRC2C CD3E SCAPER PPP6R3 THEMIS WIPF1 DDX3Y GPR174 PRIM2 RPL10 PTPN9 PAPOLA SHLD2 ARID2 STIM1 PARP8 DGKD SLC7A5 PTPN22 STK17A CASP8 ZZZ3 IKZF3 ITGB1 SND1 EIF3K PTMA CD3G RPL19 PCGF5 BUB3 RPL5 BTF3 AVEN BCLAF1 CLIC5 UBE3C FOXP1 DNAJC3 RPL38 NFATC3 SMG6 ARHGEF33 RAB43 SYTL3 EIF4G2 ERO1B HOOK3 SLC35D2 RORA SP4 CARHSP1 RAB37 SNRPD2 KIAA0040 ECPAS NIBAN1 EIF3F CTSW COA1 SEC61G RESF1 GLG1 IMMP2L SOS2 PTPN4 LRBA TM9SF3 ITCH SLAMF6 FRYL RPL18 ANTXR2 STK39 PTPN1 RPL9 BBX SNTB1 SSR4 RPS18 SLAMF7 RWDD1 VTI1A RPS3 MIER1 ATP5F1E SRPK1 CD3D TSC22D3 TPM4 AFG2A KLF12 FTO SEPTIN7 CDK13 ST8SIA1 PTPN2 MPZL3 GMFG SH2D1A GMDS CDC14A IL2RG PI4K2B CEP112 HNRNPU FNDC3A CD226 GPRIN3 JAZF1 SMYD3 FUBP1 SETX PDLIM2 FAU FNIP1 MPP7 YPEL5 MAP4 PRKDC RPLP0 RSRC1 ETS1 RPS7 ADAM23 SOCS1 DENND4A ITGAL MYCBP2 RGCC CACYBP ESYT1 SMDT1
Column: ppat.1012168.s006.xlsx-Cluster_2-gene

Genes (159): SP110 CALCRL TSPAN7 CLK1 JUNB NCF4 DDIT4 CTSD IL18 YPEL3 SOCS6 TLR4 MTHFD2 PLD3 CPOX P2RY12 SQSTM1 SRGN CTSL DDIT3 IFNGR2 OTULINL SORT1 MARCKS OTUD1 GPR34 SKIL PLA2G4A RHOB RPL35 DUSP1 RIN2 TLR1 JUN CD83 TSPAN3 SIPA1L2 BTG2 TRIM38 RGS1 IGF1 BATF3 IER2 IFNGR1 CTSC CREG1 RASL10A WIPI1 ARGLU1 ST3GAL6 CD81 NFKBIA IFI44L MAF ASTN2 EIF1 C1QTNF3 RPL26 CD300A RNF122 CITED2 RBMS3 BHLHE41 TMEM231 SLC37A2 IDH1 SALL1 PEAK1 USP22 KDM6B MAP4K4 ATP6V0A1 ZFP36L1 GLUL KLF2 CTTNBP2 HS3ST1 ADAM28 TLR2 SARAF SLC25A37 TSC22D3 SLC25A29 BRI3 ATF3 RGL1 CCL4L1 DRAM2 CCL3 SMAP2 MPC2 IRF9 H1-3 CEBPD PMAIP1 LOXHD1 ZFP36 AIM2 CD163 SLC2A5 RGS10 ERICH1 GASK1B SPRY1 JAM3 CSF1R CTDSPL ARRDC3 TAL1 PLEKHO1 NR4A1 C1QC ACAA2 MXD4 TMEM176B ADORA2B VSIG4 GADD45B IFI6 PLEK PDK4 RUBCNL ATF4 TIPE3 GNA13 RBPMS APOE MAP3K8 NPL SUSD4 DDHD1 HAVCR2 CREM GALNS BCO2 MS4A7 FTH1 TMEM176A IL10RA PIK3IP1 C1QA DDX3X CIMAP1B LRMDA FAM89A LGMN SNX5 KLF6 SAT1 PLAC8 C1QB CASP7 AUTS2 OGFRL1 CD37 SERPINF1 CX3CR1 SCN1B HS3ST4
Column: ppat.1012168.s006.xlsx-Cluster_3-gene

Genes (1081): SLMAP SLFN5 MAP4 MNAT1 FGD3 ATP2B4 RPS7 SNRPB ACTG1 MINDY3 COX6C TOX HNRNPR NFAT5 TANGO6 ALMS1 SCAF8 RPLP1 TMOD3 KLHL2 GLRX RUNX3 FAM117A ASCC3 WDFY1 RPL28 P2RY8 PPP1R12A UCP2 ANKRD44 RFX3 ISCA1 RPL10 PIP4K2A MCPH1 DHRS7 SELENOW TTC3 MSH3 RESF1 MYH9 YBX1 AAK1 PDS5B GCLM TANK TMSB10 PPP6R3 EEF1B2 RPS27 TSC22D1 GRK6 VRK1 TSC22D3 TAF7 RFX7 ADAR DLG1 ZNF148 KLF12 RAC2 DGKZ MADD AKNA MAP2K6 SMAD3 SAP18 DYNLL1 ERN1 ADD1 NOP10 MBNL1 TNFSF4 GMDS MED27 STARD3NL HPSE RNF38 MYL12B S100A6 SETX SLC38A1 IKZF1 RNF34 CIB1 UBL5 ADD3 TRPV2 DDX3Y CASP8 DNAJB14 KLF3 LRRFIP1 CD2 DNAJC1 TESC SMARCC1 PRR5L GPBP1L1 ATP5MJ ARB2A EIF3F PDLIM2 MLLT3 MBNL3 SPATA13 CLEC2D AATF USP28 CLNK CHIC1 JAKMIP1 DOCK11 CD8B PRDX6 UQCRH PPP2R5A STX8 COX10 ZNF827 RALY STAT4 CISD3 L3MBTL3 ARHGAP25 MYL6 RSF1 FRYL RAB11FIP1 ANXA2 CAPNS1 FBXL17 EFR3A SYNE1 SP4 EMP3 BCL2A1 NUP210 CEP78 EED PFDN5 SELENOT ROR2 STK38 PRKCQ PHC3 HNRNPAB ACTN4 TERF2IP SSR4 RASGEF1A ARHGEF1 CCNY PDZD8 SLF1 PACS1 HNRNPC APOBEC3C PLAAT4 LMBR1 TMTC2 RNGTT MBP CAMK4 FARS2 BBX S100A11 CAMKMT PRRC2C ARFGEF1 MIF RGCC EIF3E SLC2A3 PLEKHG3 SSBP4 MAP4K5 TPR EXOC6B SASH3 NCOA1 PCNX1 RAB37 DUSP18 COG5 RNF19A PPP2R5C PDE7A REV3L THY1 ANTXR2 SRPK2 ISG20 MAX PSME1 RPL23 WAC BHLHE40 MYO1G LPP BTN3A1 RIPOR2 UBR2 RPS3 XRCC6 ATRX GZMM AMD1 RPL9 CD226 COPS9 FBXO33 RAP1B ATP5PO MCTP2 VPS13A TRPS1 CRIP1 TBL1X ITGA4 THEMIS DYRK1A GSE1 CAPZA1 PAK2 FAM222B ARHGEF18 STX4 RPS11 RPL27 VOPP1 KAT6B TMEM156 KDM5A MARK3 DOCK5 KIDINS220 PTMA RBM33 FAR1 AGPS AGFG1 TBX21 TNFAIP8 FOCAD STXBP5 ANXA1 STK17B RRAS2 MDFIC DERL1 CASP10 APOBEC3G NOP53 FTO ANXA6 N4BP1 IFI27L2 TXK ANKRD12 LNPEP RPTOR PSMA2 KLRB1 PRKCB DGKD FAF1 HBS1L SHISA5 SLA2 STK10 SLC12A6 PSME2 S100A4 RNF11 CAST CERKL NEK7 RHOC RPL11 UMAD1 TNRC6C KIAA1328 REXO2 STAT1 PTPRA SERPINB9 EMB RPS4X TLK1 CHN2 SSBP3 ABCG2 SLAMF6 PAFAH1B1 RALGDS IQGAP1 KAT2B CD96 RPS24 DTNB LPIN1 EIF4E3 RAPGEF2 SCFD2 EML4 ARAP2 ABRACL JAZF1 PSMB8 NSD3 MTM1 GPR141 GZMB ZCCHC7 PPP4R3A CD48 HIVEP2 RPL4 SPAG9 MAN1A2 KAT6A LSP1 RPS15A RBL2 NHERF1 JAK1 APOBEC3H NDUFA11 HSPA8 RAF1 PTPRJ PSMD14 PDGFD SEMA4D USP34 CCDC12 PPM1B ATP5MG TSPAN32 FAR2 LIMS1 RPS6KA3 GNLY BTBD9 MOB3A SLC30A9 CRYBG1 GALNT3 ABCC1 RPL27A TPT1 CUL3 RPL5 TCEA1 BCAS3 NLRC3 RPS10 EEF1D LDHA ANKIB1 NCOA2 ROMO1 SNRPN ST3GAL1 ESYT1 MATK DYNLRB1 CAPN7 PTPRC KIF3A VIM AHNAK HACE1 MIB1 KCNA3 RPL41 XRN1 ARPC5L PDAP1 TRAPPC10 CSPP1 PRDM1 MATR3 XPO6 RALGAPA1 NFATC3 MAPKAPK2 PRSS57 SLC35D2 RPS17 RGS9 PTPN22 SLC25A26 GZMA RPL35 LRIG1 CD99 CHIC2 TPM3 PRKCH ZEB2 PAIP2 ITCH BABAM2 PSMA7 ANKRD28 ELOVL5 KLRG1 ATXN7 UBE2V1 RPL6 MAPK1 SERINC1 RAB8B APMAP RPL17 BCLAF1 FBXO34 OXSR1 EIF3K SAMD3 TASOR LYST FAM107B HMGB2 GMCL1 TASP1 SMAP1 SP100 GRK5 CEP120 G3BP1 MECP2 TMEM160 MICU2 CCT3 CD3D CAP1 MTPN UBAC2 SNRPD2 CLIC5 LRRFIP2 PTPN4 CD47 RASGRP1 RAP1GAP2 RPS20 S100A10 HIP1 SEPTIN1 NDUFA1 MYO9A SRM CMA1 AMMECR1 MYL12A LBH GRAP2 CHST12 LRRC8C ARF6 TMEM135 TNRC6B PSMB4 PTTG1 VPS13B INPP4A CSNK1G1 NEDD4 SH3BGRL3 PRF1 TFDP2 TMEM154 MSN TAF3 KLF13 TES BPTF ANO6 LCK ZNF800 MAMLD1 TMEM258 ITGAL KLRD1 CAMK2D RPL38 POM121C PTBP3 TXN ATP5F1E TRIM33 IGF2R BLOC1S1 SMG6 IKZF2 ROCK1 PTPRCAP NCOA7 RABGAP1L TOP2B RPL7A USP25 TAOK3 IL7 ATP10A DBI FAM13B PPP2R5E ABLIM1 EPC1 ARHGDIB RPS5 RPL32 TNFRSF18 R3HDM1 METRNL FYN INO80D NLRC5 RPL21 SNRK KLRF1 RASSF1 ATR CCDC88C MYCBP2 RPL34 TCF20 RPS8 SLCO3A1 TSPAN2 QTMAN FBXL4 COX8A AUH MCOLN2 ATF2 RPS4Y1 RHOF ITPKB DOCK9 ZNF644 DCAF5 ADCY9 RPL13A APBB2 SERINC5 PPDPF SIK3 RPL10A CYFIP2 RPL12 GOLPH3 RNPEPL1 DENND1B ZBTB1 PDCD10 PLCB1 GK5 WNK1 RPL14 PARP15 PSME4 RASA2 LAX1 STAG1 NEDD9 TRIR LGALS3 GIMAP8 BCL9L PITPNC1 CRADD RORA TAP1 RPL36AL MAPK8 CST7 PBXIP1 RHOBTB3 FNBP1 KIF2A AKAP11 SRP14 RPL23A FGFBP2 PHACTR2 BCL11B ATOSA PTPN1 RBL1 NAP1L1 FGFR1OP2 GLCCI1 PLP2 KANSL1 UBE3C BICDL1 MFSD6 YWHAB CCND3 SRPK1 HTATSF1 PBX4 DCAF7 OSBPL3 TLE5 FBXW7 RAD21 DNAI3 ARHGAP15 RASSF3 FAU EEIG2 PI4K2B GOLIM4 STK17A PAFAH2 RPL30 UBA52 EHD1 ARL4C GAK RPS25 CCSER2 RUNX1 BBS9 TENT5C SCML4 FOXN2 SLK AHI1 CSGALNACT2 MIER1 RPL15 ABHD17A CPT1A CDC26 RGS3 CSNK1G2 SMCHD1 APC THOC2 GBF1 INTS7 SMDT1 MPZL1 CELF2 TC2N MAPRE2 LRBA MYO1D MSI2 BTG1 PLEC SSB SLC25A42 RPS19 TRERF1 MXI1 ACOT7 SEC11C GABPB2 TRAF3IP3 MTMR12 CASP12 RACK1 ZBTB38 GNG2 EHMT1 APOL2 TMEM131L ENPP4 CD8A CBLB ST8SIA4 RPSA CNOT6L PIK3R5 TGFBR3 DAZAP2 IQSEC1 CLYBL CDC14A KIFAP3 ETFA PXN URI1 FLT3LG TTC7A TPD52 PEX14 PREP S1PR4 FOXO1 RPL18 SUCO ARID5B RABAC1 ARRDC2 GTF3C1 NISCH WDR70 TIGIT ETS1 ARID1B GPR174 RPL8 RAB27A CARMIL1 LONP2 KDM4C INPP4B RBM27 NUCLEOLIN RMND5A NUP98 WDR7 XYLT1 ILRUN BIRC6 CYLD AGTPBP1 TRAPPC9 SPECC1L AEBP2 SMG1 UBB INSYN2B CD3E SUB1 ARPC1B COMMD1 FNDC3A RALGAPB TXNIP CPD RPL24 LCP1 WIPF1 ATXN7L1 GZMH SYTL2 TTLL5 NBEAL2 CAPG UBE2L6 GSK3B CA5B ID2 NBAS COMMD6 PGGHG INTS6L PRKCA RPL19 RSRC1 CTNNBL1 HCST LFNG PSIP1 TPST2 PFN1 FRY ABCF1 FAS SEPTIN11 PLEKHA5 RASGRP2 KLRK1 TPM4 RPS4Y2 UTY RPS2 PPP3CA PYHIN1 RIN3 DYNLT1 RPS16 CD44 ZC3HAV1 XRN2 NT5DC1 PRRC2B SH2D1A PCSK7 MYO5A RPS28 SPN RPS6KC1 NTN4 KIAA0040 CDKAL1 TRIM26 NR3C1 STAT5B TBPL1 PCGF5 MAP2K2 IER3IP1 RPL29 RPL22 CFL1 ATG16L1 UBE2H LAT RFTN1 ACTR3 CD3G PSMA5 KIAA1671 ZNF292 RPS23 BATF NCOR1 HUWE1 RPS29 PTDSS1 KDM6A HLCS TAGLN2 IKZF3 CHD3 PLAAT3 FXYD5 USP47 WDR26 ETFB STRN PHF21A TMSB4X ABHD17B TXLNG CTCF ISY1 TNIK RWDD1 ADGRE5 RPL7 DENND4A ST8SIA1 GABPB1 SLC10A7 CORO1A ADAM23 RASSF5 SACM1L FLNA E2F3 CEMIP2 ELP4 EXOC2 RNF149 JMY SF3B2 ACAP1 PUM2 SHLD2 KCNAB2 PARP8 MSL2 HTT GLUD1 NSF ICAM2 SLAMF7 PTPN2 CWC27 ADSS2 MLLT6 SERF2 EZH2 COX4I1 VWA8 ARHGAP32 RPS12 ICAM3 HERPUD2 CCND2 CALM1 TNKS ATP8A1 TLN1 TUBA1A HOPX RPL35A CHST11 UBR1 NAPG DISP1 SUN2 DYM HINT1 KMT2A EFCAB11 GNAI3 PBX3 MYO1E DRAP1 RPL3 RAP1GDS1 SH3BP5 BAZ1A SLFN12L SNTB1 PPP1R16B TOMM7 PPP2R2B DIS3L2 SLCO4C1 RPS26 ARHGAP30 FOXP1 RPLP2 TAX1BP1 UBASH3B TMEM50A SCAPER KIF21B HECA AGPAT4 SOS2 OSBPL8 DOCK2 NUCB2 NPM1 POLE4 RPA3 AHCTF1 NTAN1 ATXN1 SKAP1 CD6 RPS21 B2M PTMS CYTIP PRR5 SOS1 RPS13 CDK5RAP2 YWHAZ CDC42SE2 SNTB2 EIF3H AFG2A EXOC4 ELOB ARHGEF3 DIPK1A CHSY1 RPL13 SEPTIN7 ADIPOR2 EFCC1 CD247 CTDSPL2 ITM2A CCDC82 NKG7 RNF144A CLEC12A MALT1 DIAPH1 CDK2AP2 RPL36 HNRNPUL1 NME2 IRF1 CCDC69 RPS18 PSMB9 SH3KBP1 CD69 IDS LLGL2 CCL5 EIF3G RB1CC1 PPP3CC CENPK PAM ZNF407 UBE2Q2 GLIPR2 GUK1 ESYT2 BZW1 DAPK2 CD84 RPLP0 ANKRD11 CYTH1 IQGAP2 ZHX2 USP44 JAKMIP2 VCL RSU1 CLINT1 IL2RG INPP5F RPS9 BCL2 VTI1A CAPN2 BMAL1 GATAD2A AFAP1L2 FLII SYTL3 NCR3 ATP2A3 STK39 TASOR2 MAPKAP1 GIMAP5 AKAP13 CDK13 MOB2 CDC73 HIVEP1 ANP32E SYNRG EHBP1 YWHAQ SPPL2A ZC3H12B RPS15 TBC1D10C MGMT TMA7 ECPAS ITK UBR5 NEDD8 REEP5 ATP5F1A SEC61G MPP7 FUT8 CDYL2 IMMP1L ZFR SH2D2A CDK17 CCDC167 CFAP92 SERPINB1 DDX6 ATP9B UBASH3A EEF2 HEG1 SETD2 RPL26 STK26 TMEM181 RPS14 UTRN EZR SNRNP25 STIM1 SMYD3 AVEN CD52 ATP11B LY9 GMFG SLC71A1 CLEC2B GIMAP7 SS18 PLEKHA1 BRD7 NHSL2 PFKP OPTN
Column: ppat.1012168.s006.xlsx-Cluster_4-gene

Genes (182): BAX BMPR2 MYLIP MS4A7 SERPINF1 BACE2 NAP1L4 SAMTOR TMEM86A IFI44L SLC2A5 IFI6 SYNDIG1 SPP1 TMEM176B LARP1B ENPP2 DRAM2 BHLHE41 CHRNA1 NHSL1 LILRA4 CYP27A1 HMOX2 PDK4 APOC4 PLD3 RNASET2 PLAC8 C1QA PLXDC2 LAT2 LIPA GPX1 LIMK1 MPP1 ASAH1 PADI2 TMEM176A SAT2 XBP1 HPS3 SLC29A1 IGSF6 CD86 DUSP1 ARHGAP20 RGS1 TMEM117 STARD13 BRINP2 NEK6 APOC1 JPT1 TMEM144 CTSA SHTN1 STX6 SAT1 GRN CD63 NCF2 ST3GAL6 HEXB CD74 HACD1 MGAT1 CXCL16 OLR1 TGFBR1 OSBPL11 RALGAPA2 DDIT3 TMIGD3 ADORA2B BRI3 ATP6AP1 AZIN2 MMP2 ABI2 RASSF8 GAS6 CD84 SIRPA NPC2 APOE VEGFB FTH1 HAVCR2 CD244 RASAL2 SGPP1 GNS ZNF821 CPOX RTN1 LGMN TLR2 MARCKS TREM2 TFEC WFS1 ALPK1 SUSD4 HEXA FABP5 AXL RPL37 C2CD5 MAFB CEPT1 DHRSX FTL CITED2 CMYA5 CTSB STX7 ST6GALNAC3 CD48 ABCA1 HERPUD1 GCNT2 EPSTI1 TNFSF13 CREG1 IL6R SGK1 CD81 ASTN2 C1QB CD300LF CD83 FMNL2 HMGN3 MDM2 ADAM28 ABHD12 DOP1B FAM13A JUN MINK1 SLC2A13 CCDC125 DNASE2 ATP6V0A1 H2AC6 ATP6V0B TRPM2 MX1 SBF2 MITF SLC36A4 C1QC CD68 OLFML3 MNDA PLA2G15 SCPEP1 PPARG CCL3 SPIRE1 SCN1B SLC25A29 CTSC IGF1 ATP6V0C SLC18B1 OXR1 FUCA1 TREML1 PLA2G4A BASP1 NUPR1 TLR4 CLEC4A ZFP36L1 CD72 CEBPA BEND5 TIPE3 KLF6 GADD45B
Column: ppat.1012168.s006.xlsx-Cluster_5-gene

Genes (1348): FAM13B CD200 ARID5B ALAD KDM6A TMCC1 ANTXR2 LIN54 CSDE1 HBEGF MCMBP B4GALT5 XRN2 ANXA2 SPN MAPK14 PPP1R15A ALDOA LILRB3 ALPK1 JMY APOBEC3A UGGT1 NDUFB7 BRD4 NUMB RASSF5 HRH2 IFIH1 FNIP2 PTP4A2 VASP ALCAM RGL2 RPS7 SENP2 COX16 EVI5 RPS15A NACA CACNA1A BANP TMEM51 SEC14L1 SEPTIN7 QTMAN VPS36 CTR9 RPS27L ETV6 ZRSR2 RAB11FIP1 ACSL5 KDM4C CAMKK2 ARMC2 RAB7A AZU1 RHOQ EML6 PGAP6 NPTN RESF1 CLMN XIAP JAZF1 NCOA3 RIPOR2 JAK2 SIGLEC11 IKZF1 PLD4 ANKRD13A PNPLA6 SIK1 MYL12B GRK6 CALHM2 TCOF1 PPP1CB RAF1 MVD PLEKHM1 CDC42SE1 SLMAP KAT2B KAT6A CCDC69 NAV1 STX12 CFP TULP4 RPL18 LDLRAD3 RPS12 RPL10A LIMD1 GALNT9 FERMT3 NDUFS6 CLPTM1L DUSP18 MKRN1 HES4 OSBPL8 SREBF2 ESCO1 LPP POR TP53BP2 TAOK1 ATP5MG FBXL3 ICAM3 SLC16A3 ATP5PO SAMD4B TANGO6 MLKL MDFIC GTPBP1 WTAP AGTPBP1 SCARB2 STK10 IL1B ACAP3 MTHFS HSBP1 WWP2 PTPRC IFT57 KCMF1 ERO1A SEC61G CCT5 ENY2 NT5C2 RAB30 CHMP4B ADSS2 DNM1 BCL6 RNF19A RACK1 VSIR MBNL2 RP2 ARHGEF10L RPL12 CDYL2 SAP18 ZFAND5 BZW2 SAMD9 ARAP1 CTSA TRAPPC5 YWHAG LILRA5 TKT SUCNR1 PTPN2 VPS35 ATP1A1 FBXO34 CASP4 HIPK3 SERP1 EGFL7 FGR EZR SRI RALA IL15RA MACROH2A1 ARPC3 HYPK RB1CC1 GABRG3 S100A2 IL10RB RASGRP2 RIPOR1 RAPGEF1 RNF38 ANKRD10 ATXN2 NFAT5 GRK3 NACC2 LMBRD1 ATAD1 DAPK1 ITPR3 SLC71A2 NDUFC2 MAP3K11 FAM110A GPCPD1 WASF2 MAP2K3 MN1 STK38L SYNCRIP TCIRG1 ASAP1 DYNLRB1 ZBTB7A UBN1 BID NUP98 HECA HMGCS1 RILPL2 METRNL ZDHHC14 BAZ2A LDHA PLAGL2 SH2D3C HIVEP1 TNF UBR5 XPO6 ETF1 NCOA2 UBC BCL2L13 ZFAND3 CASP3 ULK2 INPP5A RTF1 ABHD3 KRAS SULF2 RXRA YTHDF3 RARA UBL5 PPP1R12A CYTH1 DENND3 ADA MARK3 FABP5 DRAM1 GABARAP YWHAZ WBP2 CBL EEF2K GRK2 WDFY1 RIN3 DDHD2 RAB10 BIRC6 NAP1L1 PTPN1 FAM241A ZC3H12B PCBP1 SLCO3A1 NFE2L1 IFNAR2 TMSB10 RALB DYRK1A PKM KLF13 GGNBP2 PHF3 LIMS1 CAPG EMILIN2 RIPK2 SLC38A1 STAT1 ARL5A DENND1A TM9SF4 UBAP1 CAPN3 RAC2 FMNL1 DNASE2 UBE2J1 CORO1B CACYBP RSU1 ADGRE2 GRAMD4 SLC44A2 KIAA0513 CAT TCEA1 ARHGAP32 DMXL2 SEC11C RPS4Y1 JADE2 SH3BGRL FBXW7 FOXO3 GNS ZDHHC20 FDPS ZNF407 SLC9A1 ADAR CAPZA2 WWC2 EHD1 SLC12A7 CCSER1 ARPC2 SLC35A5 SH3BP5 VAV1 CAPNS1 TBC1D8 PAIP2 ARB2A PLEC ATP9A LST1 NUAK2 PCNX4 SLAIN2 UBR3 PIP4K2A COX17 GAB1 OASL UBE2G1 KDM1A MIEF1 TNFRSF14 PELI2 UTRN RCOR1 MTCH2 NBR1 AP3S1 DNAJC3 MT1E CNTLN LSS CPT1A MAFB XRCC6 PANK3 JOSD1 MYCBP2 FKBP15 MRFAP1 TMEM248 KYNU CPEB4 SLC24A4 SHOC2 STIM2 IRF2 TOM1 TXNDC11 MAST3 MAML3 TPP1 MSMO1 ELF4 S1PR4 MAP1LC3A AGPAT4 MINDY3 PIGA SMIM13 TRPV2 GSK3B DIPK2A RHOF KLHL6 PPP3CA OSBPL3 ENTPD4 CS MAML1 WAS EFR3A ANKRD17 INSR ZNF516 MTF1 PAK2 SIPA1L3 ADK ARHGDIA SEMA4A CPED1 ARPC1B TBL1X PPM1L DIAPH1 ASAH1 GUCY1B1 FDFT1 LARP1 MYO1F MGST3 TOR1AIP1 SEM1 ASCC3 NECTIN2 ARRDC2 PRR13 NEDD8 KCNAB2 ATF4 CAP1 RPL4 CSNK1G3 LRRFIP2 ACSL4 CHN2 PSMA5 UBE2L6 LILRA1 SEC24B ARHGAP30 PLXNB2 HCK IPO7 BIRC3 CERT1 PFN1 SERBP1 ZNF706 TICAM1 PDIA3 STAG2 SCAF4 RAMP2 YPEL5 PSME4 STK17B CCPG1 CLTC MYL12A NUDT4 ACAA1 TGOLN2 PBX3 NUS1 EIF3M LTB GBF1 S100A11 TM9SF3 CERKL TRAPPC9 RHOA EPB41L3 PTBP3 LYSMD2 FAM53B UBXN1 MVP VIM THEMIS2 OGDH PPM1H CLEC7A CD52 POLR2F STK38 CYB5R3 SGK1 LILRA3 GALNT3 EIF4E3 MIF RAB2A ARHGEF18 TFPI IL21R ELF2 AGFG1 HINT1 GMFG MOB1A EIF3G TSPO KIF13A RPL21 KPNA4 EIF2A OXSR1 MFSD6 DEDD2 EIF4E2 HIC1 SYK USP25 SFI1 INPP4A GSTP1 AKNA ATP5PF SLC5A10 SLC6A6 VPS13B ABCC1 PCMTD1 PPP2R5E STK24 VKORC1L1 RFK MAP2K2 SELENOK ZYX TNS1 CD58 USP36 LYST RENBP KMT2C PYCARD IQSEC1 HIVEP2 NUP210 FAM168A UQCR11 CCNG1 SGTB TCF7L2 ALDH1A1 IL15 TRIM5 BTLA PDZD8 SMCHD1 POLR1D MBNL3 ITSN1 OSBPL2 CLIC5 SPPL3 GANC SEPTIN6 TXN CDK19 ATP6V1C1 STAT3 PDSS1 FOXN2 MAPK6 DPYD POLR2L GATAD2A ATF3 PHTF2 ATP11B RNF213 POFUT1 LPL SCFD1 FBXL17 CLEC2B LACTB TRAPPC8 TAP2 MT2A RNF150 CD300E ASPH RPIA CETP CNOT1 RNF111 ITGB2 PECAM1 PSMB8 CTCF SEC11A PPP1R9B CD300C MAP7D1 EVI2B SOS2 ERBIN CYBB KLHL15 EEF2 INTS6L SH2B2 SASH3 KLC1 UBE2B VPS37A PRPS1 LRRC8B EHBP1L1 PLEKHM3 IRAK3 CTSS PLCB3 PTPRJ NOP53 ABHD2 ZNF318 RABGAP1L CAMTA2 PDE8A AMDHD1 LNPEP USP32 HOOK3 SMAD1 SIK3 ACAP2 RBM33 JARID2 EPRS1 USP12 CSNK1A1 RYBP SBF2 MAPKAP1 NFIL3 BBX VPS8 STT3B EMP3 B2M GNA15 OAZ1 BLVRA LPIN1 GALNT11 SCIMP DOK2 PTTG1IP SMARCA5 COX5A PSMA7 SOD2 SPAG9 LCORL ABRACL NAPA RHEB NCSTN LRRFIP1 RALY EXOC4 ARHGAP10 PSTPIP2 MCOLN2 CYSTM1 PIK3R5 CRK ADGRG3 SPI1 CALM2 BCL3 SLC2A6 CBFA2T3 SERPINB9 ZMAT3 ITPK1 PSMB4 SH3GLB1 CYRIA COX8A NOTCH2 CLIP1 PRDX6 IDI1 PRKCE ZMIZ1 NT5C3A TMOD3 FNDC3B SPOPL SS18 RNF24 GLRX CERK TBC1D1 DEK PTX3 AP2A2 RPS4X SLC71A1 SLC20A1 CAPZA1 CD47 TNFSF13B GAPVD1 KPNB1 BTBD10 ATP5PB TRIP12 TNKS CDC26 ANXA7 TRIR ITGAL RPS9 LGALS3 LYN SMC6 UBR4 FTH1 DOCK11 ROBO2 EIF4G2 SNX3 RPS24 SLC16A7 ZBTB18 ATP6V1H SDHB PRR7 YBX1 COP1 CREBRF NFKBIZ CASP12 NOTCH1 UBE2E2 UBE2D1 ABHD17B SEC31A ZFR COX4I1 JAK1 VPS26A SAR1B RC3H1 IFIT3 TRIM36 PLEKHO2 CUL1 PHACTR4 KLF12 PPM1B RRAS G6PD ROMO1 ECPAS AFTPH NDRG1 TXNRD1 TMEM140 ELMO2 TBK1 ST3GAL5 IGF2R PTPN6 REEP3 CHST15 PLEKHB2 S100A6 ELOC DNASE1L1 HBP1 PAG1 SAMHD1 MAPKAPK3 HSPA8 EIF4B SERPINB1 ATP6V1E1 MOSMO ITGAX LIPN STK40 RPS23 SOS1 MEGF9 TAF3 WDFY3 RPS14 ANXA4 WDR33 CPPED1 MARK2 SNTB1 MTMR6 SLC43A2 RNF19B LRRC25 CFL1 TAOK3 PABPC1 POT1 BTBD9 MYO1G FAM107B LCP1 RNF144B SYNJ1 PPP2R1A MYOF CRIP1 SLC25A13 CMTM6 RAP1GAP2 MBOAT1 APAF1 PCGF5 PDLIM5 KLF7 S100A10 NSA2 PTEN SNX24 EIF3H SHROOM3 KMO PHF21A CAPN2 BAZ1A SERINC1 RASGEF1B AKT3 CEND1 PPP2R5A MSN ADPGK YWHAB AIF1 SEPTIN9 GNG5 TALDO1 PTPRE RAP1B FGL2 GPR137B BCL2 ATP2B1 NCOR2 ADAM10 FLII ZNHIT1 ZBTB7B NBN ABI1 TNIP2 DNAJC13 IPMK DSTN ZFAND6 PPM1A CCDC12 HIPK2 MAPRE2 LGALS3BP IFI30 UBP1 SLC9A7 STX11 RHOG RPS8 NFKB1 KCNN3 EFCAB14 RAB8B ZEB2 SDCBP SYAP1 NECAP2 ZHX2 GTF2F2 LSP1 PDCD6IP EEF1G MRPL53 USP3 PITPNB LTA4H BACH1 IL17RA VMO1 TMEM127 SYNE3 GPR141 AGO2 FTL HNMT ATP11A EIF2S3 HEBP2 WIPF1 COTL1 SH2B3 GDI2 CPVL MAPKAPK2 PLXNC1 PLBD1 SMC5 MCUB BPNT2 CDKN2D PSMB7 PRDX5 CRLF3 ZNFX1 MLX CYB5R4 CSK RTN3 RASSF3 CD274 LARP4B SLC25A24 PDPK1 TARBP1 PILRB NEURL1B KIDINS220 ANXA5 XRCC4 ALDH3B1 SUN2 PSMA4 CCT3 ZNF106 DBF4 ATG3 TPM3 SRSF9 DRAP1 FLVCR2 RRBP1 CD68 ADIPOR2 YME1L1 EPS8 SLFN12 CUL3 GRB2 PSMA6 IFNAR1 RPS13 ARPC5 TXNDC16 ITCH HSP90AA1 TENT5A G0S2 CSF2RB ATP1B3 MX1 AHNAK ARF1 FOXP1 NUB1 LRPPRC IFI27L2 POLE4 CARD16 CKS1B CPD RAB5C SELENOS REL NOD2 SELENOP ACTR2 TMEM38B GDAP2 TNFAIP2 KDM2B MBD2 RNF13 UBAP2 AP2S1 CHMP2B ARHGAP15 DCP2 TBX19 ATG7 RBM3 CSTB CNOT6L LFNG PPIP5K2 RPLP2 RAD21 ROCK1 VCL SMG7 CASP9 L3MBTL3 DOCK5 NBEAL2 EIF3A PRR5L VAC14 DERL1 NOCT ILRUN RPS20 RADX DOCK2 LAMP1 TOB1 HK1 CLTB TANK XPO1 ATP2A2 SLC15A3 CDKN1C DDX24 CMIP CSGALNACT2 SASH1 PLCB1 DUSP6 LILRB1 SMPDL3A SEC61B PGK1 RPS18 MTPN EREG S100P RPL24 ARHGAP17 ARFIP1 PDCD10 CHMP2A ARID1B HIP1 REV3L PUM2 KIAA0232 SHLD2 TOP2B ATP6V0C RELT PIEZO1 CD300H HPCAL1 PDE8B APOL2 CIB1 RPL23 CAST PSMB10 MTMR3 ANO6 PRPF40A DNAJC5 PDCD11 SLC25A5 HK3 RNASEH2B PPHLN1 AGPAT3 EIF3E EIF5A ITGA4 SETD7 MIDN PIK3C2A PPDPF OSTM1 GPR65 ATP5F1E PRKAG2 HERC3 CALR TPD52L2 PPP2R5C H2AZ1 GXYLT1 DNPEP EFHD2 ADAM17 SAMD9L EIF3L GLA CSNK1G1 PSME2 INPP5F GCC2 ATP13A3 PAPOLA LARGE1 LMTK2 KLHL24 CEBPB KCNH3 SYNGR2 TREX1 CD93 PTPN13 POU2F2 SETD3 FUOM SCAF11 PDCD1LG2 MEFV UBA52 INSIG1 TATDN3 PRRC2C C5AR1 CSNK1G2 NUCB1 GHITM ADIPOR1 TPR MAP3K1 TLN1 MAP4K2 RAB32 MTSS2 RNF114 SQLE CFLAR HS6ST1 NBDY PRELID1 CSNK2A1 FCER1G GZF1 EEF1A1 ATP9B ATP5F1B FAR1 FCHO2 PSAP SUPT4H1 SMIM14 KDM5A SMN1 IRF1 ISG20 RUNX3 WNK1 NCBP2 FRYL PSMB1 FOXK1 LPGAT1 PDS5B PILRA ENOX2 ZDHHC7 CYTH4 ETNK1 UBE2R2 LONRF1 CTSB AZIN1 CDC42EP3 CD48 NAMPT DUSP5 CDKN1A PLEKHJ1 SPATA6 FLNA TNFRSF1B HEG1 CSTA CD44 DDX21 BSG AREL1 ACTR3 ERH DLG1 GLIPR2 TOMM6 COPG2 PMVK ZC3H13 NDEL1 THBD TNIP1 UCP2 CD180 ZCWPW1 DHRS7B FRY CYTIP DYM PLEK GNG10 CABLES1 CBX6 SLC35F6 SQSTM1 GK KLF4 PDLIM2 P2RX4 ELOB PAFAH1B1 CLINT1 GNB2 TET2 NLRC5 NEDD9 ARHGDIB MAGT1 ACTG1 NCAM1 KLF11 SIPA1L1 BCL2L11 HRH1 STAT6 GPD2 KLF3 SLC12A6 RIOK3 RPL6 CD55 EAF2 TRPS1 ELOVL5 CHP1 XYLT1 RNASE4 RPL7 PSME1 NR4A1 ALDH2 HCLS1 CTSD ATP2B4 COPE PSMA2 ARID4B TACC1 CD74 SESTD1 ALDH3A2 PAQR7 SND1 PPP1CA PSMB9 AATF TBC1D10C ADGRE5 UBE2D3 TMEM131L SNRNP200 BCL2A1 PIK3CG RIC1 DBNL RSL24D1 EIF3F SNX10 CYFIP2 FAM110B NMI SERF2 GSE1 LILRA2 HTR7 P2RY8 PTK2B CTBP2 ATP6V1A OSBPL11 PNPLA8 SLC11A1 CCDC88C PSMB3 ADD3 MYL6 WARS1 S100A4 GNB1 FOXJ3 ATL3 FNIP1 ELL2 RNF149 ZC3HAV1 UNC13D BTF3 RPS6KC1 TTC7A ANXA11 RPL8 CFD BLOC1S1 XRN1 ANKRD33B IDS GMDS R3HDM4 DES PIK3AP1 APOBR PTER KIF1C CLN3 MAP1LC3B RNASE6 TAX1BP1 IDO1 STAT5A PLEKHO1 SWAP70 CMTM3 RPL7A CNIH4 IL1RAP GUK1 TMEM170B ZFC3H1 HNRNPAB ITGB1 PSEN1 SCAMP5 UHMK1 PIK3CB ARL8B TNNI2 ITPRID2 FOXO1 PIKFYVE TAP1 CDH23 PTPN9 NATD1 DTNB DYNC1H1 WDR1 ASXL2 IQGAP1 ERO1B TIMP1 RNGTT ST3GAL6
Column: ppat.1012168.s006.xlsx-Cluster_6-gene

Paper: PMC11426456 (part 1 of 4)
